Gene lists read by software from the paper's tables and supplementary files (Rummagene). Names were converted to human gene symbols, whatever the organism studied; row order is not kept.

Genes (158): XPO1 KALRN MED22 MCM3AP STRAP MTO1 DENND4C RASAL1 MATCAP2 ITGA5 AJM1 WWP1 DOCK7 VIM MUC19 SP6 SLC25A16 ANKRD52 SLC35G3 WASHC4 SLC39A12 MAGI3 POLN MUS81 F11R MIX23 FHAD1 MARK4 SPEN DBX1 PRPF4 CSF1R CHRNA4 CTRB1 RPL37 TIAM2 EEF1A1 RANBP9 KRT76 PPP1R27 RPL9 CNGA4 DOCK9 SPTB SHROOM3 KIZ CWH43 ARPIN CLCN2 FGF10 AZIN1 RPS2 DUSP6 RPL13 CTTN CCDC9 ANKAR ATP4A CEP63 CADM3 NDOR1 BMAL2 H2AC4 FRMD4A CENPE NRXN2 FCAMR NHSL3 CPQ SMC3 KLHL42 HSP90AA1 NMUR1 DNAH5 PRKCA SEC16A TYSND1 PCNX1 NALF2 MYLK BCOR KCNH3 SLC22A2 HNRNPU PDIA6 OC90 EVX1 SLC26A6 ASXL3 SPATA46 P3H1 RBM27 GPNMB GEMIN2 MAP3K1 POLL BMP5 CACNA1E NCOR2 UPK3BL1 WAPL S1PR2 CNTNAP4 SGIP1 MAP7D1 IBTK KIAA0319L SFXN4 BTF3 ZC3H6 TUBA1B TBL1XR1 HHIP EML2 RGS12 PKM HTRA2 KRT10 KRT1 ZNF804A LRRC45 MED12L ZSWIM8 DAAM1 SURF4 BCAM SLC1A5 PLEKHO2 TNFRSF4 SERPINI1 TNRC6C ADARB1 GRAMD1C SETBP1 EMC1 NOP58 COL3A1 RNF26 RPS19 B4GALT5 ATRN SYT15 TENM4 PIANP KRT16 SPTAN1 LSM5 RPL29 DIPK2B MAD1L1 DPYSL2 NUCLEOLIN MGAT4A KRT79 HSPD1 EPOR ATP5F1A PTPN21
Column: jitc-2021-004159supp002.xlsx-Sheet1-Unnamed_2

Genes (148): UNC80 MACF1 F8A1 RAN ZFYVE1 RYR1 ATP5F1C PICALM TUBB3 EGFL6 RPL32 CHEK1 ANKRD17 ACAD10 PIGO PIF1 RPL37A SLC16A6 HNRNPA3 DOCK8 NANOG PSMC5 DDX6 BAZ2A TUBB TOMM34 BCLAF1 C12orf57 RPS7 PRSS16 EEF1A1 NUP188 FIGNL1 RPS10 CD63 HSP90B1 PKM WARS2 APBB2 JPT1 ZSWIM8 RPSA WBP11 RPL31 RPL4 PITPNM3 RPL34 RPS6 PTPRB VIM DOLK CCDC187 NSFL1C DYNC1H1 ATXN10 FIGN PDGFC DNAH1 MAVS RAPGEF4 AMOTL2 TFRC ROR2 ZNFX1 PPP2CA NPM1 UBAP2L RPS21 CHPF HSPD1 RPS3A GMPPA LRRC8A KARS1 NMI TULP4 C1QTNF6 VAT1 SLC5A2 TMPO ELP2 SACK1G IMPDH2 MTMR4 RRH HNRNPA2B1 CNTN1 GARS1 STT3B RPL3 PKD2 TLE6 MCCC1 MYO15A STX5 DDX3X HSP90AB1 SFI1 ACTB NAA16 RHCG MTHFD1L BSN TEC PZP AGRN OTOGL WDFY3 HNRNPM GAPDH PEX16 TUBA1B VARS2 MARVELD2 DDX5 HADHB NAP1L1 VIT INTS8 NOSIP SDAD1 RPL13A COXFA4 POM121L2 EIF4H CRISPLD1 RPL8 COG7 MSH4 ATP6V1D H2AC4 TYRP1 HNRNPA1 HNRNPK CDH13 RPS27A SRSF6 TNFAIP3 OSBP2 ATG4C ODF2 HNRNPAB CRIP2 H1-4 VCP DRD5 NEDD4 RPL23
Column: jitc-2021-004159supp002.xlsx-Sheet1-Unnamed_7

Genes (339): PHF10 TRPM7 OVGP1 LRRK1 THOP1 WWP1 USP43 MCCC1 LRRN1 NRXN2 PHLDB2 IGF2BP2 ATAD2 DNAJA3 TEP1 ANKRD22 BCR KDM1B EPN1 ARPC4 PPM1A PRRC2B CEP89 HSPD1 DENND5B SLC38A3 NFE2L2 MID1 ATP13A1 ACTB KIF9 SLC25A46 HCN2 LIFR NUP85 SLC4A7 IQGAP1 BNIPL KLHL36 MBTPS2 CFAP299 TENM1 POU6F1 ARHGEF10 C6orf58 TBCE PSMD4 PITPNC1 DENND11 UBR5 MAP4K3 PPM1F FOXN3 GPNMB SYCP1 ALCAM COL18A1 RIMS1 ZSWIM8 MCTP2 REV3L HYDIN SNX13 SERPINB12 EEF1A1 KIF5A PATL2 BCORL1 BMPR2 CHD9 NPAS1 PLK2 ATP6V0D2 PNPLA7 DENND6A TOP1MT ELK1 MLKL SPEN BCLAF3 DST FHAD1 KCNJ11 SERAC1 DECR1 FMN2 TRAF1 MCM4 L2HGDH SLC34A1 DNAH1 RANBP17 NIPA1 DIS3L2 XPA AWAT2 NAT10 CBR3 SLC66A2 TDRD6 KCNJ4 NASP FREM2 GSTA3 PDE5A NUBPL LAMP3 TRIM3 WNK3 AP1G1 WDCP FUT2 AP3D1 PPP1R7 B3GALT2 APLP2 ZBTB22 SERPINE1 MR1 MTOR FMO3 EIF3K PLSCR1 CAV1 TRMT13 ELFN1 PCDH20 HELLS ZC3H11A KCNN1 SLC5A12 SHISA9 DYNC2I2 LTBP2 H2BC7 CADPS GPBP1L1 ZSWIM5 HSP90B1 GRN ADSS2 NPC1 SPHK2 GJA8 LMNTD2 ITGA2 MYH14 SCRIB SPTA1 AOX1 TRPC5 MTFMT KMT2A FOXRED1 KCTD10 EXT2 FCSK ULK3 OTUD6A ADAMTS4 EIF4G1 PBRM1 FES GRIK5 SYNE2 LRP1B ITIH4 THAP7 PIGO TLR5 SVEP1 SYNM NAA25 C12orf57 ZNF524 PCLO CANT1 F8A1 ADAMTS20 CAPN3 NCOA2 CAMTA1 PAK2 TMEM79 DSG2 MMS19 HACL2 RPS26 CASKIN2 ANO6 AP1M2 FRY MRGPRD ITGA7 NRP2 IL1RAPL1 PHLDB1 TDRD12 TTN GPX4 PLAG1 HCFC1 NKX3-1 STAT6 GNAI3 MRM3 KL MEGF9 TECR TMBIM4 NOS3 TET3 CDC42BPB HADHA PKD2 CLCA1 CSF1R UQCRC1 ATRN MGLL NME8 CCT5 RIN2 MNMIP1 IST1 CD44 AGTRAP PIGR MARCO NAA20 GOLGA3 MYPOP MEGF10 NFX1 USP40 GPR151 PAF1 CNTLN TMEM263 HAUS5 U2SURP NT5C1A PPRC1 OTUD4 BCL9 CRISPLD1 PLEKHG2 HMGCLL1 SOCS5 CDK5RAP2 SMARCC2 FANCA CDH13 USP9X BCAM GAPDH CCBE1 RYR1 IMPDH2 RELCH COL6A2 HSPE1 BLTP1 RABL6 NDRG3 POU3F3 EPB41L1 GABRG1 BCL2 DYNC1I2 ABCB7 ATXN2 ADAMTSL1 MARCKSL1 PIM3 YRDC LXN SH2D4A PHKA2 MAF DEPDC5 OLFML2B CREM IRF2BPL SF3B3 TPPP2 ALPK1 IKBKG GRIN2A KCNU1 DDT SNX33 SDC1 FREM1 TEDC1 PHKA1 KLHL20 ZNRF3 HSD17B10 ATP9A TEX14 PPIL4 HPS1 SMPDL3B ATAD5 NAV3 GRIN2C ATM MYCL ASIC5 SLITRK5 KCNB2 TAF11 PPP1R18 HIPK1 TOGARAM2 PLCB2 INAVA INTS14 MGMT KCTD12 MT-ATP6 TMIGD1 GLUD1 HTATSF1 SOX17 CDC14A DOCK9 ZNF496 CLCNKB ENO1 GON4L LRP1 AKAP9 HELZ2 HELQ TBC1D8 CDH20 TRRAP
Column: jitc-2021-004159supp002.xlsx-Sheet1-Unnamed_12

Genes (390): CHCHD2 PLEKHO2 HSPD1 CRYGD TTN GUCY2C RPL7A PAK5 ZUP1 CDH3 F3 RPL4 KMT2B SETD1B ANK3 TDRD1 PARD6A GRM1 TUBB4B RASGRP1 PKD1L2 FAM13A GPM6B CRTAM TRERF1 TNRC6C TXNDC9 TPO CNOT1 NUP58 ARSK CYP2R1 OBSCN ATP5F1A FBXL12 DUSP6 HNRNPM SH3YL1 BPHL SCN8A IQCH HINT2 RPSA CDKL5 CLPTM1L CREBL2 SH2B3 CACUL1 ACTB LGR6 CDCA2 BMX DSP IL33R TRIM50 ABCA1 CCN5 FICD NLRP10 TRIP12 COPS4 PKN1 MECP2 HYDIN PLTP HECTD1 SLC1A2 SPTAN1 IBTK TYSND1 KMT2E DHX15 UNC5D NALF2 TMCO5A CIITA ANPEP DAZAP1 EPG5 AGO4 EIF4G3 POLR1A TRAIP SPTB NOTCH1 HYCC1 EDEM2 KLHL41 SEMA4G ARID2 DSG2 TMC3 POM121 PRKAB2 TENM4 BMAL2 ANK2 BCAM NPHS1 NPM1 RPL26 MGAT4A HUWE1 CYFIP1 KALRN FSTL1 SEMA4F ITPKC HELZ SMC3 RRP1B ABR HEY2 PACS1 DBF4 ODAD2 ACTL9 SACS ICE1 DDHD2 FOSL2 ZC3H4 NACA LAMA3 TUBA1A RPS18 FAM91A1 PPP1R10 ATP13A5 APBA2 ETFA KDM1B PLEKHG2 RPL13 PHLPP1 ZNF628 ABCA5 TOP2A RND3 TAF6 UBASH3A FOXH1 AGO1 ROBO3 P2RX3 MMUT ADAMTS2 GUCY2D FHAD1 H2BC7 HSP90AA1 CEP295 ADGRG4 SGIP1 PLEKHS1 KCNMA1 KRT16 PLAAT3 ATG14 NUP188 GPN2 PPP1R12A ORMDL3 TDRD6 NEXMIF SOX5 ZCRB1 IGFALS ABCC5 KIF5A ANKRD26 SPIDR DNAH5 ADGRB1 VCL EFCAB14 HNRNPL METTL18 EEF1A1 HNRNPC PDE4A HECTD3 KRT79 INTS1 SEPTIN9 S1PR2 LMAN1L MUS81 PLK1 REXO1 TCOF1 MUC19 SCAF1 OSBPL11 RC3H1 DPYSL2 ARHGAP44 SHANK1 EGLN1 INTS2 NDUFAF4 SUGP2 PHC1 TBC1D23 PLEKHG6 ADRM1 TLX1 EIF3A DNAI4 REV3L MPDZ CHRNB3 ZNF609 REPS1 MTO1 RPS10 TDRD12 CDHR3 ADGRL1 MAP1B FAU ERCC6L2 POLI TOP2B EXOC1 H1-6 STARD9 MAST3 TAF6L RPS19 LPP RPS23 HDAC5 HM13 EPOR RPL28 RBM42 VIM COL6A5 PLXNA2 SH3D19 SMC1B BRCA2 SH3BP1 NMUR1 CCAR2 PPP1R3A UCHL5 KCNE2 DCN HNRNPU FOXS1 RPL24 PTPRG EDEM3 ARHGDIA HTATSF1 ARHGEF10L SYT8 RTKN2 NFRKB RALGAPA1 LYSMD4 KCTD3 CEP350 HACD3 SYNE1 CACNA1E CACNA1A TAAR5 CEP63 DHX57 HOMER3 NLGN3 DNAH17 GLYR1 EP400 THSD1 A2M FAT2 KANK3 SFPQ CPQ VPS52 LNPEP ST13 KLHL20 NRSN2 PDCD11 PAM NACAD STRAP RIMBP3 KDM3A ZC3H6 BLM ATP2A1 MATN1 GRM5 MKI67 SMTNL1 TCF7 TRMT2B ADAMTS18 POM121L2 DLG5 DPY30 NISCH FAN1 CABLES1 RBM27 WAPL C10orf71 FAM228A SH3RF3 RPS2 RAB3IP TWF1 WNT7B B4GALT5 IVD PRRC2C SLC20A1 ATF7IP SMURF1 ARFGEF1 POU2AF1 SURF4 DENND1A FEM1C RPS14 EPHA1 SMCHD1 NRXN2 NOP14 CLK3 ENPP2 CEP290 PHRF1 MACF1 MLF2 ARHGEF17 ZFAND4 PATJ WNK1 PRRT3 BLTP1 GUCY1A1 SLC45A2 SNX25 SHISA6 DIAPH3 ZNF414 DNAH2 RTTN SPG11 GULP1 TFAP2B DOCK7 DAAM1 UQCRFS1 PCBP1 CNTNAP4 H2BC3 ITGA3 GAPDH RRP7A SORBS1 PSMD6 MYLK KIF4A PPARGC1A DYRK2 SH2B2 SHANK3 IFT57 DNM3 PPP1R37 TIMM44 ZNF541 SH3BP2 CSF1R TPP2 HHIP TNFRSF4 EEF2 SPRED2 WT1 PRNP ATP5MJ
Column: jitc-2021-004159supp003.xlsx-Sheet1-Unnamed_2

Genes (326): DAZAP1 CRIP2 IL12RB2 FSCN1 ZDHHC6 SAP130 FMNL1 HNRNPA0 GGCT RPS23 SCO2 RPL4 GUCY2D RPS11 TBX5 RPL23 HIVEP3 SLC67A1 KIF20A PIGO IDH2 NUP98 PKM H4C1 ACP1 RANBP3 RPL31 EBNA1BP2 TRAPPC2 RPLP0 BTF3 AGFG2 RPS13 PCLO EIF3D RPUSD4 RMDN3 EEF2 CD99L2 VIM CD5 RACK1 SFPQ DMBT1 HNRNPU SEZ6L2 PFKL NDC1 ACTB RPL6 TPP1 HADHA SYTL4 TUFM RPSA RPL13 COL17A1 RPS16 SPART DDX3X PRPSAP1 GAPDH CSRP1 FRAS1 GLYR1 INHA RPL36A EEF1A1 RPS3A MRPS26 PNPLA7 SDC2 MCF2L H2AC21 TRIP6 SPEN PIGS RPL39 NUDT10 FAU SH3PXD2B KLF11 RPL23A FTSJ3 STXBP5L HNRNPK RPS27A GPR15 FREM3 MTUS1 ERP44 LZTR1 ESYT3 H2AZ1 KIT EEA1 LBR H1-0 HSP90AB1 IDH1 SLC25A3 GART UGT3A1 TAP2 ZNF800 CHL1 GARS1 RPL27A CAPRIN1 SLC52A2 SSR4 PIK3AP1 RPL34 IRGM EFCAB5 RPL28 SULF2 SRPRA HNRNPA2B1 HSP90AA1 RPS18 PDHB DRD5 UNC45A UBAP2 LDHA TTN PSMC5 PHB2 RPL8 ATG4D PAK1 RPS19 MRPL40 GPR45 RPL5 SPOUT1 CCBE1 SLC25A31 HNRNPH1 CAP1 SVOPL STON1 GUF1 FUS MCCC1 JPT1 PGK2 RPL13A GLIS1 SLC5A2 ARHGEF2 NUP188 RPL37A RPL35 PKD2 SCPEP1 MBNL2 EIF4B RPL21 SERBP1 ADGRL1 RPS6 HSPBP1 APBB2 VCP UBR1 SLC39A14 EIF4EBP2 CNDP2 COL10A1 ADORA1 RPL17 NAP1L1 H1-4 C5 SF3B3 CNST FIGN PHLPP1 NARS1 MYEF2 EIF4H ODAD3 GFM1 TDRD9 KCNA4 HSD17B11 FAM131A MMADHC VAT1 GCFC2 DRC7 UQCRFS1 PDHA1 RYR1 ATP5F1B HNRNPA1 ATP5F1A TOP6BL NUDCD2 NFIX ECHDC2 CFL1 LSR RPS26 ALDH1L2 MT-CO1 LTB4R PSMC4 ATP6V1B2 ENO1 MCAM POMT1 CWF19L1 TUBB TP53BP1 UBR4 DERA HNRNPAB YWHAE GDF5 RPS25 NSFL1C TUBA1A FOCAD KL EEF1B2 RXFP4 RPL37 COPG1 HSPD1 GFPT1 EIF3A RBMX DDX5 UCHL5 MAST3 HNRNPL CRCP EAF1 COLGALT1 RPS8 ATP6AP2 RRH SYNJ1 NR2C2 RPS29 CD300LF ACAD10 MRPS5 DYNC1H1 BCLAF1 LDHB SERPINH1 FGFR4 RPS21 GPHRA EFHC2 PTCH1 OTOGL NUP50 COG5 H1-2 ATP5PO HELQ DCLK2 RPS10 RPS5 CDC23 H2BC3 RPL7A TUBGCP6 HADHB TMPO PIF1 HNRNPM NOB1 COXFA4 SIGLEC1 ZNF385C SLC35H1 STARD8 SFI1 HNRNPA3 CARF EEF1D ADRA2B ZNF609 ADCY7 DAAM2 HNRNPF MCM6 FER1L5 RPL38 CNTF AURKB SLC35A2 MYO1C RPL3 CCDC154 CLIP4 RPS15 NPR1 RPL11 PTBP1 HELB ARAP2 HSP90B1 ACTG2 SYT1 PCNA TGM2 RPS4X MKLN1 TUBB1 ERMN LRP2 FIGNL1 PRR12 CDH13 RPL19 TUBA8 RPL32 CFTR COL8A2
Column: jitc-2021-004159supp003.xlsx-Sheet1-Unnamed_8

Paper: PMC9277371
